Paper: PMC10615648
Source: Rummagene, which extracts columns of genes from supplementary tables. Genes are given as human symbols even where the study used another organism, and not in the table's order.

Column: 10-1055-s-0043-1776386.nxml--Essential_genes
Caption: genes. The expression level of these genes in TCGA and GSE19188 is shown in **Table 1**  Information of 56 essential genes of LUSC associated with ferroptosislogFCTPX2CDC20BIRC5PLK1CDCA8TOP2ACCNA2PRC1KIF11MCM4RRM2KIF23AURKBAURKACDC45CDK1NCAPGMCM2CDC6CDT1GINS1RAD51RACGAP1NUF2MAD2L1NDC80CHEK1SPC25ORC6GINS2TIMELESSSPC24PCNAWDHD1CSE1LMCM7ESPL1DTLACTL6APOLR2HCENPNRFC5TUBG1CHAF1BRUVBL1PSMD2MCM5POLE2KIF18ASPDL1CENPKNCBP2CDC7SMC2PRIM1PRPF4
Genes (56): ACTL6A AURKA AURKB BIRC5 CCNA2 CDC20 CDC45 CDC6 CDC7 CDCA8 CDK1 CDT1 CENPK CENPN CHAF1B CHEK1 CSE1L DTL ESPL1 GINS1 GINS2 KIF11 KIF18A KIF23 MAD2L1 MCM2 MCM4 MCM5 MCM7 NCAPG NCBP2 NDC80 NUF2 ORC6 PCNA PLK1 POLE2 POLR2H PRC1 PRIM1 PRPF4 PSMD2 RACGAP1 RAD51 RFC5 RRM2 RUVBL1 SMC2 SPC24 SPC25 SPDL1 TIMELESS TOP2A TPX2 TUBG1 WDHD1
